Source: Rummagene, which extracts columns of genes from supplementary tables. Genes are given as human symbols even where the study used another organism, and not in the table's order.

Genes (1372): TIPIN, LAMA1, MAPK8IP1, GPHA2, HIP1R, GLRA2, H2BC11, ERCC5, SH2D3C, NR1I2, NCAPH, HNRNPUL2, DNAAF1, NR2F1, ADD3, ELK1, TRIM17, ATOSB, AFAP1, GPR146, NLRX1, PGC, SPICE1, BMP15, CSRNP2, FLNB, TAF2, ACRBP, GPC5, DLGAP3, PDCD11, TMEM39A, LRRC43, NPHP4, CRIP3, CPAMD8, FKBP6, AHNAK, HNRNPK, PLEKHA8, CCNT2, LUC7L, KRTAP9-3, DYTN, SLFN14, ACIN1, PRKCB, KDM4A, YIPF5, HEG1, MYNN, TXNDC16, DIS3L2, SACS, ACHE, ABI3BP, HDAC9, ZFR2, SULT1A2, LONP1, CGGBP1, CENPI, PC, ACSM6, RPL21, SEMA5B, ZNF594, HERC1, FBXL6, SRPRA, TANK, JAKMIP1, PPP1R26, MACF1, FCGBP, CNST, MYBPC1, SHPRH, TCHH, LGALS8, PBXIP1, KMT2E, PITRM1, NEB, FLII, MBD2, NEK6, IRF2BPL, RNF141, VPS16, WDR26, ECD, FBXO38, ZMYND10, CBL, KDM1A, DYNC2H1, KIF6, SMC4, ZNF133, PSME4, PPP2R1B, KCTD20, EID1, GLCCI1, NAP1L4, LRRK1, IPO4, BTBD2, ZBP1, RIMBP2, CHD4, ZC3H11A, DENND5B, HIPK1, GALNT9, SKA3, INCENP, SND1, ENPP2, TNKS, CNTRL, CCDC57, FBXO11, UBR2, AGO1, COL6A3, PM20D1, PNISR, UBXN2A, ICA1, NFIL3, FCN2, HERC2, FBXO30, COL27A1, ZC3H3, TPST1, ZFYVE9, HSD3B1, SF3B3, INTS7, LBP, SDK1, CCDC28B, CRTC3, TXNL1, DBR1, CRKL, SMYD1, RETREG3, GNA14, KRTAP4-4, APOA2, TBC1D25, PLCXD1, NID2, SYNGAP1, ZNF559, ATP5F1B, CPLANE1, MCPH1, ARMC12, GCLC, CR1, STK10, SPOCK3, SNX25, MYCBPAP, KDM5B, FGD5, CAMK4, UBE4B, THSD4, MRTFA, NLRP2, AAMP, RAB43, ZNF469, CUL5, MCCC2, U2SURP, APBA1, AFDN, TCF7L1, IFIH1, ALOX12, NRIP1, HELQ, SSX5, JAK1, GIMAP8, GOLGA4, MYH7B, PASK, DCAF4L2, KIF21A, GART, RERE, PCCB, TBCK, SLC8A2, RGS5, CD59, FABP4, HADHB, NLRP7, EIF3G, ZNF366, DNAH5, TDRD5, ARHGEF10L, FTSJ3, EBF2, SPEG, NUP155, SYNRG, TSSK2, BTNL8, SLC45A2, ALDH18A1, RIT2, ZXDC, SPG11, SERPINB4, PAFAH2, KLHL21, SEMA3E, VWF, APOBR, ADAMTS7, DNAH2, SETD1B, ESPNL, KIAA0753, ATXN2, ASPM, AKR1C2, EIF3B, UTP20, PKP4, TIAM2, P4HA2, ELAVL3, NOS1, SETD5, CSMD1, ZFPM2, ZNF830, MRPL54, TTLL5, SGTB, MAPK8IP3, DSCAM, USE1, NUDCD1, RTCB, PARP12, ERGIC3, AGAP2, GTF3C3, PRR21, MOV10, NBEA, CGNL1, CAPN10, TRAPPC10, DIP2C, PGM2, CAMK2A, SRRM5, CPZ, ZEB2, DNMT1, NEK10, NCKAP5, FAM184B, SLC7A7, GNPAT, PPM1B, KRT82, RAD9B, TLK2, CA3, SH3RF3, ANKRD30B, CST11, KLK9, ANK3, AMY2B, MIS18BP1, EGFL6, WASF3, PDIA4, SP7, TSEN34, RALGAPA2, TGM7, DCAF5, TBC1D8B, WHR1, COL4A6, PIK3C2A, NDUFA12, TRABD, APAF1, AP3D1, HIVEP2, FSAF1, TSR2, PTOV1, ZNF44, LTF, MMP3, TRPS1, PRPSAP2, EEF2, HPF1, ZNF442, DPYSL3, DDB1, MANSC1, EMILIN1, ADAMTSL4, GCM2, CBLN3, ARHGEF16, DNAH11, FAM47B, ERCC6L, GLRX3, ZNF831, GRM8, TTC17, IQGAP3, ARMC3, COL26A1, RETN, WDR87, AHDC1, CFAP52, SLC35E1, SMC3, IAH1, DISC1, VPS39, MBD4, SASH1, STK31, UNC45B, DHPS, HAPSTR1, PPIP5K2, LAMB3, LDB3, GLMN, SBF1, FANCA, MYT1L, PSMC4, ONECUT1, KLHL25, NRAP, ZSCAN4, BCCIP, SYT7, CCDC39, HS3ST6, SLFN5, ZW10, RNF123, FGD3, PDLIM1, RGMA, NDRG3, XPO1, MBNL1, HADHA, OBSCN, TXNDC5, CEBPG, MOB3C, HHIPL2, CLPX, PRB3, ZBTB21, CPXM1, ZNF235, B9D1, WFIKKN2, BLK, DOHH, KMT5B, SEC14L5, DGKH, PHC3, CCDC191, MYH10, ZNF862, CNOT3, PCNT, MICOS13, GATA4, WDR25, UBTD2, KDM5C, DNASE1, BECN1, BIN3, PHLDB3, WDR4, ADPRM, LAMP3, RRP8, ESS2, KLF5, GNAS, CACNA1D, ASB14, CABP5, POGK, SETD2, WWC2, ZNF681, SWAP70, INPP5B, GRAMD1B, SLX4, TXLNG, ADH6, HEMGN, AKR1D1, RCOR2, DXO, AGPAT4, ATAD5, AFP, BRPF3, RGS7, PDGFD, RBM27, KYAT3, TFEB, PSMD8, ATP6V1A, TREH, SPTBN5, ACOX3, UBE4A, CHI3L1, SEC24A, GPRASP1, WDFY3, AMZ1, FRYL, TEFM, DIP2B, DHX9, UBA6, FBH1, GNL2, MYO1A, TAF6, UIMC1, ZFP69, ZSWIM4, TET1, ARL6IP4, SCUBE2, SESN2, SIK1, RHPN2, PSMG4, FAP, KIF13B, MADD, RIC8A, SKIL, ZDBF2, PEX5L, EFR3B, NUP133, ARHGEF3, CUL9, EDRF1, MLF2, TRMO, FAM177B, ZNF555, CCNJL, GRK3, ZNF786, NLRP3, DDX23, RPH3A, PRPS2, TUBB4B, WSB1, MOCOS, RAN, ZNF461, SCCPDH, CAMK2B, FBXW9, CRACDL, PRDM15, SLC26A7, PHRF1, ZBTB40, SEMA4G, CYTH4, SRPX, MUC5B, ZNF219, TPCN1, COPG2, ALDH3A1, KANK1, GPAT2, ZBED8, ADGRB3, RGS22, ZMYM6, CASZ1, ESPL1, ASL, TCERG1L, TBC1D1, NLGN3, GAPVD1, DEPTOR, CDC7, TBR1, LNX2, ACTN4, TRIM46, PDE4DIP, TROAP, VCX3B, SIN3B, GTF3C2, THBS4, SRRM2, DDX1, FDFT1, CCAR2, PACS2, SNAPC5, LRP11, USP24, ANKRD23, SPAG5, FAM161B, TRIP12, EIF4G1, MTERF4, MAPK9, PTK7, GDF9, PBX2, CIBAR2, IREB2, L1TD1, MYBBP1A, MUC6, ARHGEF4, METTL17, NELL1, ST13, HABP2, PPRC1, LRRC75B, CACNA1S, TBX22, TBCB, PLIN4, ALKBH3, PSG5, PSME3IP1, HAVCR1, LAMC3, DOCK1, DCLK1, TRIM66, PGCKA1, NAPSA, GRAMD1C, MUC2, KANSL1, BCL2L14, MYOM2, CSAD, ZNF492, EPN2, SETBP1, CDCA7L, ZNF382, NUB1, KRTAP1-1, WDR45, TTLL2, HEY1, PYHIN1, CARS1, SCUBE1, INPP4B, NF1, TPR, SLC4A10, MCF2L2, TUBGCP5, CNTN6, POLD1, RBM3, LIPT2, TET2, LAMA2, SP140, ACTR6, ZNF384, RAMP3, IKBKB, LLGL1, DLX3, CHKB, SCRIB, DNAJB5, PDK2, ADAM23, BNC1, NCAM1, CEP170B, FBXO43, ECHDC3, KCTD19, PIK3CG, DOCK4, DAPK1, ANKK1, MED24, FMOD, DRC2, GK5, PRKX, ZNF530, DHX30, TAF9B, UBE3C, CLIP2, CT47B1, PRKCA, LTBP1, ADAMTSL1, SAGE1, NCAPD3, ZNF33A, CD151, MMRN1, TPRKB, MAGEC1, TATDN2, DCLRE1B, CCDC183, FBXO10, BRD1, SFPQ, RPTN, AGBL5, AFF4, STARD9, MYB, CFAP43, RUSC2, ZHX3, CAPN1, IL16, YTHDC2, RMND1, FRMD3, CYTIP, EIF4G2, BCORL1, OGDH, MEPCE, AKR1B15, VAC14, OGT, ZNF320, UBB, ERICH3, DNMBP, ABCB9, KRT38, PRELP, CNOT1, KIAA1958, YIF1A, ARHGAP12, NMT2, AHCYL2, FGFR3, ZNF526, BRD2, HMGCS2, MIB1, PTPRM, RNH1, HK2, PEX1, HSP90AA1, NUP188, STX3, TTN, NDUFA8, TPH1, LRRC40, CDK18, PTGES2, USP54, MNS1, MTMR8, TAOK3, CCT6B, PTPN7, FNDC1, STIL, ACSM5, MAGEA8, GUCY1A1, DNAJB11, GLI4, DCDC2B, TSPOAP1, TMPRSS2, RRAGC, NSD1, ZNF20, KLHL4, PDZD2, GNPDA2, LCA5, HMGB4, PCSK7, STUB1, MTMR2, CYP4A22, ADSL, NTN5, OSBPL3, ERP44, ASXL1, VPS4A, UGP2, FBN1, PTPN12, GRIN1, CPED1, MMS22L, MRPS5, PIK3R2, CORO2A, TLL1, VSX2, KRT80, AGT, MYD88, CAPN12, DUSP14, ATOSA, RP1L1, ZNF155, RHOBTB2, SMCR8, ASNSD1, WDR19, NR4A2, PLEKHG4B, ZNF319, ZSWIM2, POLI, PTAR1, AMPD2, RAPGEF4, NOS3, UBQLN3, PDCD4, KLHL14, TRPV5, MTF1, DNAJC13, CARMIL2, XIRP1, PRSS38, IRAK2, EPHX2, TEKT1, RPL26L1, TSSC4, PUS7, VCL, MYO5A, TRAK2, GCN1, ZCCHC24, ZNF835, PXDN, COBL, SRF, ZNF780A, ERBIN, MYO1C, CMAS, INSYN2A, EP300, SSRP1, NTN1, TSC2, RBM8A, EP400, ELP1, VWDE, TACC2, MYO7B, CNOT4, UNC80, MBD3, AGAP1, USP9X, AP2S1, MANBA, ATF4, MOV10L1, INIP, N4BP1, ZBTB34, SHOX, IGLL5, CAT, G3BP2, PRKD1, ARPP21, ORC4, ESYT2, CISH, CACNA1G, JUP, TRAK1, PLXNB2, PRR23A, PREX2, TBX21, TTC12, SLC67A1, EGFR, IKZF2, NCOR1, POU3F4, NUDT16L1, BRPF1, UVSSA, PRB4, AGO2, RIC8B, SDC3, TIMCC, VWCE, SNAPC3, CYLD, CARS2, ADCY8, TULP4, PLOD2, CSNK2A1, DGKD, CREBBP, SPTBN2, NEFH, CEP128, CFAP65, ACSL3, RALGAPB, RPS6KL1, CAD, MCM6, CIMIP6, IL33, ITIH1, PIDD1, DTYMK, PCYOX1, NLRP5, HNRNPUL1, RFX8, PLEKHA7, CERT1, MYOCD, CCDC14, SMG6, PTCD3, NELFB, ANKRD44, CYP3A43, NCOA1, CHD7, TENM2, VPS18, MAGEE1, KIF18A, FAT3, ACTB, PPP6R2, MYO1E, MAST2, LRCH4, ESF1, LPP, BYSL, USP7, GGN, RARA, MAP2K7, EXOC2, LSG1, EEF1A2, ABL1, NOP2, RAB3GAP2, LIPT1, RAPSN, ZNF560, CADPS, ITSN2, NECAB3, GLIS1, PDXDC1, XPO6, NTNG1, RICTOR, SP3, AREL1, DICER1, SF3B1, CTNND2, ANKRD34B, SKOR1, GNL3, DEPDC7, ALG6, PMS1, CCDC158, ZNF445, KLF15, MED12L, VPS53, MROH7, POGLUT1, CYP27C1, ROBO3, TBC1D31, A2M, C2orf42, ZNF454, TBL1XR1, CCDC15, ZBTB39, NLRC4, WDR55, USP30, ZNF138, LRPAP1, KIF14, CD200R1, FERMT1, SMAD4, PNPLA7, GSKIP, ZNF644, GSE1, C14orf93, PLA2G12B, RSU1, DZIP1L, MKNK2, SACK1C, SMAD2, SUDS3, A2ML1, BRD8, MTR, IQCC, C20orf96, G3BP1, SLC22A11, ANGPTL4, ZNF493, TNPO3, MRRF, GMPR2, CTNNB1, STAT1, NDC80, ENDOV, PGM3, BRD3, TBC1D2, SPTY2D1, ITGB1, ATP2B2, KAT6A, KLC2, STRN, HEATR5B, LZTR1, CFAP57, SLC26A5, PRPF8, RFWD3, SEC24D, CLDND1, ZNF623, GON4L, CEP135, DHX37, XRN2, CPO, ARHGAP4, MAPK13, SBF2, TMF1, RNF25, TTC27, KMT2C, PAPOLA, CHMP1A, ZC3H4, CCSER2, OPLAH, ZNF648, MACC1, ZRANB3, TRIM37, LHFPL3, TAF9, STK36, PRPF18, SRBD1, LMOD1, PDIA2, DPP6, TLE3, KCTD3, MTMR9, CHRND, SPEN, TRIP11, FGFBP1, NEXMIF, CASK, CBX5, NUAK1, GRK6, ABI2, FAF2, MRPS27, CROCC, LCE1B, ZFP64, INTS6, SLC43A1, PPP5C, NOBOX, ZNF804A, SLC16A10, GNPTG, HTT, SSC5D, MBD5, MROH2B, DARS2, COL14A1, SRGAP3, SYMPK, PFKM, AKT2, SRM, FOXP3, CHD3, LRRCC1, CSDE1, NSUN6, PPP2R5A, SMC6, RPTOR, DOCK9, STAM, ZNF77, EPRS1, PAEP, ANP32D, AFG2A, GPBP1, DDX25, TNNC1, SUGP1, IGSF10, TIAL1, RILPL2, NCAPD2, PRKAR1B, TTC7A, DHCR7, CCNB1, PDSS2, GLYAT, MYO1B, FGL1, SPRR3, KLHL28, CHGA, MPI, UCMA, NPNT, PCDH15, KRTAP10-5, KCTD14, APEX2, TRIM9, KCTD6, RECQL5, H2AZ2, SGSM1, NLN, CSTA, SETD7, HSPA4, SLC30A6, NME6, SELENON, LAMA4, RFX3, ENAM, DST, SERAC1, NAA40, ADGB, RPF1, LAMC2, COP1, HPS6, RRAGB, FARS2, SETX, UPP2, SUPT16H, PIKFYVE, AHNAK2, PUSL1, PRC1, FYCO1, RPS6KA1, SPINDOC, MYH6, TRIO, SPRR1A, CHD9, GRIK1, STARD4, GPCPD1, ALDH5A1, HDAC1, TRIM55, SLFN12, GAB3, TPK1, TSNARE1, RGN, TOGARAM2, GATAD2A, TMEM94, ZNF345, RUVBL1, ZNF799, AP3B2, RFC5, ZNF286A, CR1L, FEZF2, RABL6, ALPK1, MAP2K3, ARHGAP45, RBM14, BCHE, LIMK1, CCDC8, SERPINB6, STAG3, THRAP3, RNASE11, UQCRC2, KDM1B, GDI1, MAJIN, GOLGA3, MUC16, ANO3, DNAJB6, RASAL3, MKI67, ECE2, PCM1, ZNF600, CUL7, MASP1, SMG5, FOXK2, POLA2, VPS25, MTOR, CCHCR1, GSAP, SMG7, CAP2, LCN10, AASS, PLD4, PBRM1, CDC27, MTFR1, MAGEA3, SNRNP200, SLC41A3, TKTL2, AIFM1, DDR2, PROS1, DNHD1, ALMS1, AHI1, AGK, IL7R, TMEM258, VPS13B, DZIP3, GDF5, STRIP2, LPIN2, BICRAL, CPA4, SEMA3F, TBC1D22B, TRIM6, EIF3J, PPFIA1, PELI1, TENT2, PXDNL, PBX4, ITPRID1, IGLL1, QTRT2, TGM3, EFCAB6, RIPOR2, APCDD1L, SLC52A2, ZNF419, PKN1, SGSM3, BMP1, ROBO4, SESN3, PCTP, TOP3B, KRT16, PPP4R4, MTF2, CEP162, TRIM72, SNAP91, SRRM1, NSUN7, PRAMEF12, AK1, BAZ1A, HTATIP2, SYT16, HDC, USP45, CFTR, PSEN2, IFNA4, BICRA, DUS1L, SIN3A, KRABD2, CASP1, CDC42BPA, RANBP17, NCOR2, SELENOI, LIX1, RABEP1, SYNE1, DGKG, ACP2, FIP1L1, TRRAP, LCOR, PIWIL4, USP49, CSF2RB, DENND10, KDM2A, PRKDC, SHCBP1, MPO, MAGI1, CSNK1D, MYH9, DDX50, GBP7, DCAF12L1, RNPEPL1, EDC3, RELN, TDRD10, TACO1, MYO15A, ARPC1B, NACA, BRF1, SRCAP, HPSE, ZYG11A, RIGI, SPECC1L, THBS3, IFT172, ZBTB49, APC2, EIF3H, FASTKD5, SNX5, PHF19, APOA5, NOM1, CDK19, ZNF627, LAMB1, CUBN, CCDC27, SLC22A24, EHD2, LRRC10, KIFC3, TSPAN4, CAPN15, ARHGAP26, SERPINC1, USP46, ECM1, EFR3A, ZMAT5, TMEM218, NIBAN2, FAM120B, RORB, GABRB3, ZNF420, QTRT1, MGAT4C
Column: 41598_2018_22531_MOESM6_ESM.txt--GeneID
Caption: Table S5 - Simon Simplex dataset

Paper: PMC5852127
